Paper: PMC9880820
Source: Rummagene, which extracts columns of genes from supplementary tables. Genes are given as human symbols even where the study used another organism, and not in the table's order.

Column: mmc6.xlsx-B-Table_S6_Molecular_annotation_of_the_un-canonical_functions_of_BAs
Caption: Supplementary data 6
Genes (30): ADCY8 AKAP5 ATP1A2 BAIAP3 CAMK2A CCK CSK DDR1 GABRG2 GAD2 GRIA1 GRIN2A GRM2 HDAC5 HDAC6 KCNC2 LGALS1 MAPT MECP2 NOS1 NPY NRXN2 OPHN1 PLCB4 PRKCG PRKN SCN1A SLC16A2 SLITRK5 TNC

Column: mmc7.xlsx-B-Table_S7_Comparison_of_brain_proteome_and_brain_transcriptome
Caption: Supplementary data 7
Genes (1270): AARD AASS ABCA1 ABCA12 ABCA2 ABCA4 ABCA8 ABCC3 ABCG5 ABI3BP ACAN ACKR2 ACKR4 ACOT6 ACSL1 ACSM1 ADA ADAM12 ADAMTS14 ADAMTS15 ADAMTS16 ADAMTS2 ADCY8 ADGRE2 ADGRF3 ADGRG2 ADGRG6 ADH1B ADIPOR2 ADIRF ADM ADRA2B ADRB2 AFP AIF1L AIRE AKAP19 AKAP3 AKAP5 AKNAD1 AKR1C2 ALDH1A3 ALG11 ALOX12 ALOX15 ALPK1 ALPK3 AMDHD1 AMER2 AMIGO2 ANG ANGPT1 ANGPT2 ANGPTL2 ANGPTL6 ANK1 ANKK1 ANKRD18A ANKRD29 ANKRD34B ANKRD40 ANKRD63 ANOS1 ANP32B ANXA8 ANXA9 AOC3 APLNR APOBEC3D APOC1 APOC2 AQP3 AQP7 AQP8 AR ARHGAP11A ARHGAP18 ARHGAP25 ARHGAP28 ARHGAP9 ARHGEF37 ARID3C ARRDC2 ARTN ASB12 ASB14 ASCL2 ASCL5 ASGR2 ASPA ATF3 ATP10B ATP2A1 AVPR1A BAIAP3 BARD1 BAZ1A BCL2L10 BCO1 BDKRB1 BDKRB2 BEND6 BEND7 BEST1 BGLAP BHLHA9 BHLHE22 BHMT BICDL2 BMP3 BNIPL BOK BORCS8-MEF2B BSPRY BTBD18 BUB1B C10orf105 C10orf90 C11orf21 C11orf52 C11orf97 C16orf96 C18orf54 C19orf18 C1QL3 C1orf198 C20orf202 C20orf204 C21orf91 C2CD4B C2orf66 C3orf52 C4A C4B C4B_2 C6orf163 C7orf57 C9orf85 CA12 CA14 CABP7 CACNA1H CACNA2D4 CALHM6 CALML6 CALN1 CAMK2D CAPN12 CARNS1 CARTPT CASP1 CASQ2 CATSPERT CAVIN3 CBLN1 CBLN4 CCDC116 CCDC150 CCDC17 CCDC170 CCDC175 CCDC178 CCDC190 CCDC39 CCDC88C CCL2 CCN5 CCNB1 CCP110 CD101 CD160 CD163L1 CD22 CD24 CD27 CD33 CD5 CD52 CD6 CD72 CD86 CD9 CDA CDC20 CDC25A CDC42EP1 CDC42EP5 CDH1 CDH20 CDH23 CDK18 CDK6 CDKL4 CDKN1C CDKN2A CDR2L CEACAM21 CECR2 CELSR1 CENPF CENPI CENPK CENPU CENPVL3 CENPW CERCAM CERKL CFAP20DC CFAP61 CFD CFI CHP2 CHRM2 CHRNA1 CHRNA5 CHRNA6 CHST3 CHST9 CILP CIMIP2B CLDN15 CLDN4 CLDN6 CLDND1 CLEC17A CLEC2L CLEC7A CLEC9A CLIC4 CLMB CLMN CLRN3 CLTRN CLUL1 CLXN CMTM2 CMTM5 CNBD2 CNFN CNGA3 CNKSR3 CNMD CNN2 CNP CNTF CNTN2 CNTN5 CNTNAP3B COL13A1 COL15A1 COL20A1 COL21A1 COL22A1 COL24A1 COL2A1 COL4A5 COL5A1 COL6A2 COL6A3 COL8A2 COL9A2 COL9A3 CORT COX4I2 COX7A1 CPAMD8 CPLX3 CPM CPNE7 CPXM1 CPZ CREB3L2 CREB3L3 CREB5 CRH CRHBP CRTAC1 CRX CRYBA2 CSF2RB CTRC CTXN3 CTXND1 CXCL1 CXCL14 CXCR4 CYB5R2 CYBB CYP1A1 CYP1B1 CYP39A1 CYP3A43 CYP4F12 CYTIP CYTL1 DAAM2 DAB1 DACT2 DAPK2 DBNDD2 DBX2 DCDC2 DCLK3 DCST2 DCSTAMP DDI2 DDN DDX4 DENND2C DEPDC1 DEPDC4 DEPDC7 DERL3 DHRS2 DIAPH3 DIO3 DIP2B DKK1 DKK2 DLEC1 DLX4 DMKN DNAH2 DNAH5 DNAH8 DNAJC22 DNAL4 DNASE2B DNHD1 DOCK1 DOCK10 DOCK5 DPEP2 DPP4 DPYSL5 DRAXIN DRD2 DRD4 DRICH1 DSG3 DUOX1 DYDC2 DYRK3 DYSF ECEL1 ECHDC3 EDN3 EDNRB EFCAB3 EFCC1 EFHD1 EFS EGFLAM EGR2 EIF5A2 ELF4 ELMO3 ELOVL1 ELOVL3 EMB EME1 EME2 EMILIN3 EN2 ENOSF1 ENPP6 ENTPD2 EPCAM EPHA5 EPN3 EPSTI1 ERBB3 ERBIN ERICH5 ESRP1 ESRP2 ESRRB ESRRG ETNPPL ETV3L ETV4 ETV7 EVC2 EVI2B EVPL EXD1 EYA4 F2RL1 F2RL2 FABP6 FAM107B FAM114A1 FAM124A FAM163A FAM222A FAT2 FAT4 FBLN5 FBN2 FBXL13 FCGR2A FCGR3A FCN3 FCRLB FGF1 FGF10 FGF8 FHDC1 FIBIN FILIP1 FITM1 FLNC FLT3 FMO2 FMO3 FMO4 FMOD FOLH1 FOXD4L5 FOXE3 FOXL2 FOXO4 FOXO6 FPR1 FREM3 FRK FRYL FSCN2 FSHR FUT7 FZD5 FZD7 G0S2 GAB2 GABRA5 GAL3ST1 GALNT6 GAN GATD3 GCKR GDF7 GEM GHR GINS4 GIPC2 GJB2 GJC2 GLI2 GLRA2 GLRA3 GLTP GLYATL2 GNA14 GNAL GNG8 GNGT2 GNMT GOLGA8T GPA33 GPAT3 GPC5 GPCPD1 GPIHBP1 GPR156 GPR160 GPR17 GPR18 GPR3 GPR52 GPR6 GPR65 GPR88 GRB14 GREB1L GREM1 GREM2 GRID2IP GRTP1 GUCA1A H2BC21 H2BW2 HAMP HAPLN2 HAPLN3 HAPLN4 HBQ1 HCK HES7 HEYL HGD HIP1 HIPK2 HJV HK2 HLA-DOA HLA-DOB HLA-DPB1 HLA-DQB1 HLA-DRB5 HMCN2 HMMR HNF4A HPGD HPN HPX HRC HRH3 HS3ST1 HS3ST5 HSD11B1 HSD17B3 HSFY1 HSPA2 HSPB6 HTR1A HTR2C HTR4 HTRA3 HYCC1 IFI44L IFIH1 IFIT2 IFNLR1 IGF2BP2 IGFALS IGFBP2 IGFBPL1 IKZF1 IKZF2 IL12A IL12RB2 IL18 IL1A IL1B IL20RA IL20RB IL2RG IL34 IL4I1 IL5RA IMPG2 INAVA INCA1 INHBA INSC INSL3 INSYN2A IQUB IRAK2 IRF8 IRS4 ISG15 ISG20 ISLR ISM1 ITGA8 ITGA9 ITGB1BP2 JADE3 JPT2 KANK4 KCNA1 KCNA3 KCNAB3 KCNE4 KCNE5 KCNG3 KCNH7 KCNJ1 KCNJ13 KCNJ2 KCNK15 KCNN3 KCNS3 KCTD4 KCTD9 KDF1 KIAA1958 KIF13B KIF19 KIF1C KIF2C KIF4A KIF6 KIRREL2 KISS1R KLF1 KLF5 KLHL10 KLHL14 KLHL34 KLHL6 KLK10 KLK7 KNCN KREMEN2 KRT19 KRT8 KRTAP5-1 L1TD1 LACC1 LAMA2 LAMP5 LAYN LBHD2 LCN10 LCP2 LDAF1 LDB3 LDHAL6A LDLRAP1 LGI2 LGSN LILRA4 LILRB1 LILRB3 LIN28B LINGO3 LIPE LIPG LIPH LITAF LLGL2 LMO1 LOC101059915 LOC101929805 LOC102723996 LOC105377805 LOC112268384 LOC400499 LOXHD1 LOXL1 LPAR1 LPAR4 LRIG3 LRP2 LRRC1 LRRC38 LRRC3C LRRC46 LRRC53 LRRC56 LRRC70 LRRIQ3 LRRN4 LRRTM1 LSP1 LSR LTA LTBP2 LUZP2 LXN LY6H LYL1 LYPD3 LYPD8 LYVE1 LYZL4 M1AP MACF1 MAFF MAGEC3 MAK MAL MAN1A1 MAN2A1 MAP4K4 MATN2 MBNL3 MCF2 MCM7 MCTP2 MCUB MEF2B MEIOB MEIS1 MEOX2 METTL27 MFAP4 MFAP5 MGARP MICAL2 MID1IP1 MKRN3 MKX MMD MME MMRN1 MMS22L MND1 MOBP MOXD1 MPO MSLN MSR1 MST1R MSX2 MTHFD2 MTURN MTUS1 MUC5B MYBPC2 MYH11 MYH3 MYH7B MYL7 MYLK2 MYLK3 MYO16 MYO1D MYO1E MYO1H MYO7B MYO9B MYOG MYRF NAALADL1 NAGS NAT1 NAT16 NBPF1 NCF4 NCKAP5 NDNF NDRG1 NEFH NEFM NEK3 NEK7 NEURL1B NEURL2 NEXN NGFR NHLH2 NHSL2 NIBAN1 NIPAL1 NIPAL4 NKAIN3 NKX3-1 NKX6-2 NLRP12 NLRP2 NMUR2 NNAT NOMO3 NOS1 NOS2 NOTUM NOXRED1 NPAS4 NPC1 NPFFR2 NPHS1 NPNT NPR1 NPY2R NPY4R NRAP NRG1 NRIP2 NRP2 NT5DC1 NTNG1 NUAK2 NUDT13 NUF2 NXPH4 OAS2 OCM ODAPH OLR1 OMD OPALIN OPN4 OPN5 OPRK1 OR14I1 OSTN OTOF OTOP1 OTUD7B OVOL2 P2RX1 P2RX7 P2RY1 P2RY12 PADI2 PAIP2B PAK6 PANX2 PAPPA PAPPA2 PAQR6 PAQR9 PATJ PAWR PBX3 PCDH11X PCDH11Y PCDH20 PCDHA13 PCDHA4 PCDHA9 PCDHB11 PCDHGB4 PCOLCE2 PCP4 PCP4L1 PDE1C PDE3A PDE6A PDE6B PDE8A PDGFD PDGFRL PDK4 PEAK3 PEG10 PGPEP1L PHEX PHLDA2 PHLDB1 PHOSPHO1 PI16 PIGR PIH1D2 PIK3R6 PIM3 PIP4K2A PIRT PKD1L2 PKD2L1 PKLR PKP2 PKP4 PLA2G5 PLAAT3 PLAC9 PLBD1 PLCH1 PLCL1 PLEKHD1 PLEKHG3 PLEKHG4B PLEKHH1 PLEKHH2 PLG PLLP PLPPR4 PLS1 PLXNB3 PNMA6F PNMT PNOC PNPLA3 PNPLA5 PON1 POPDC1 POPDC2 POSTN PPEF2 PPFIBP2 PPIAL4C PPIAL4H PPM1M PPP1R14A PPP3R2 PRAM1 PREX1 PRH2 PRIMA1 PRKAG3 PRKCD PRKCG PROC PRR18 PRR29 PRR5L PRRG1 PRRG3 PRRX2 PRSS16 PRSS50 PSMC3IP PSPN PTGDR2 PTGES PTK6 PTP4A2 PTPN22 PTPRCAP PTPRQ PTPRR PTX3 PXK PXT1 PYDC1 QDPR QKI QRFPR RAB37 RAB39A RAB3B RAB40A RAB42 RAET1E RAMP3 RARRES1 RASEF RASGEF1B RASGRP3 RASSF10 RBM14-RBM4 RBM47 RBP7 RDH16 RELL2 RELN RESP18 RET RGP1 RGPD2 RGPD6 RGR RGS14 RGS18 RGS22 RGS8 RGS9BP RHCE RHOD RHOU RHOXF2 RLN1 RNASE1 RNASE2 RNF125 RNF152 RNF183 RNF212 ROPN1L ROR1 RPP25 RPSA2 RSPH10B RSPO3 RSPO4 RTKN RTL1 RTP4 RUMY1 RUMY2 RUNX3 S100A10 S100A9 SAMD3 SAP25 SAPCD1 SAXO5 SCD SCGB3A1 SCGN SCIN SCML4 SCN1A SCN1B SCN4B SCN5A SCNN1G SCRT1 SDSL SEC14L4 SECTM1 SELL SEMA3B SEMA4D SEMA6A SEPTIN10 SEPTIN14 SEPTIN4 SERINC2 SERPINB2 SERPIND1 SERTAD4 SETD9 SFRP1 SFRP4 SGK1 SGK2 SGK3 SH2D7 SH3RF2 SH3TC2 SHCBP1 SHD SHISA2 SHISAL2A SHROOM4 SHTN1 SIGLEC5 SIGLEC9 SINHCAF SIRPB1 SIRPB2 SKA3 SLA SLAIN1 SLC14A2 SLC16A6 SLC17A6 SLC1A7 SLC22A7 SLC22A9 SLC24A2 SLC25A13 SLC26A9 SLC2A4 SLC31A2 SLC35D2 SLC35F4 SLC35G5 SLC44A1 SLC47A1 SLC5A8 SLC6A16 SLC6A6 SLC7A9 SLC9A2 SLCO1A2 SLFN11 SLIT3 SMIM11 SMIM24 SMPDL3B SMPX SMTNL1 SMYD2 SNAI2 SOHLH2 SOWAHA SOX10 SOX11 SP7 SP8 SPACDR SPARC SPATA13 SPATA18 SPDYA SPDYE5 SPESP1 SPHK1 SPIN2A SPINT1 SPMIP5 SPOCK3 SPPL2C SPSB4 SRL SST SSTR4 STAP1 STC1 STEAP1B STING1 STK26 STK31 STON1 STUM SUSD2 SV2C SVEP1 SYCP3 SYNDIG1L SYNE3 SYNJ2 SYNJ2BP-COX16 SYT6 TAC1 TACR1 TAF7L TAFA3 TANC1 TAS1R3 TAS2R20 TAS2R5 TBC1D12 TBC1D19 TBC1D2 TBC1D3H TBC1D7-LOC100130357 TBX15 TBX18 TCF15 TDO2 TDRD12 TEAD2 TEC TEKT3 TENM1 TENM3 TESMIN TEX14 TEX15 TEX22 TEX26 TEX52 TFAP2C TFCP2L1 TFEB TFEC TG TGFA TGFB3 TGM3 THEM5 THEMIS2 TICRR TIFA TIGD4 TIPE3 TJAP1 TJP2 TLR3 TM6SF2 TMC4 TMC6 TMC7 TMC8 TMEM125 TMEM132E TMEM144 TMEM150B TMEM158 TMEM171 TMEM200A TMEM200B TMEM215 TMEM217 TMEM235 TMEM255A TMEM272 TMEM273 TMEM278 TMEM31 TMEM45B TMEM52 TMEM52B TMEM63A TMEM98 TMPPE TMPRSS3 TMPRSS5 TMT1B TMTC2 TMTC4 TNFAIP6 TNFRSF19 TNFRSF4 TNFSF15 TNIP3 TNNC1 TNNT1 TNR TNS1 TOX3 TP53AIP1 TP53INP2 TP63 TPBG TPPP3 TRAF3IP3 TRARG1 TRDN TREM2 TREML1 TRIM56 TRIM59 TRIM71 TRIM72 TRIML2 TRPC3 TRPC4 TRPM6 TRPS1 TRPV6 TSPAN11 TSPAN15 TSPAN18 TSPAN19 TSPAN2 TSPAN4 TTC16 TTC22 TTC39A TTLL6 TTPA TTYH2 TUBB2B TUBB8B TULP2 UACA UBASH3B UBE2L5 UFSP1 UHRF1 ULBP1 ULK4 UNC13D UNC5B UPB1 UPK2 UPK3B UQCC5 URGCP-MRPS24 USH1C USP54 VAMP1 VAV1 VDR VEPH1 VIT VRK2 VSIG2 VSIG4 VWA5A VWA5B1 VWDE WDFY4 WDR62 WDR64 WDR86 WDR88 WDR97 WFDC2 WHRN WIPF1 WNK1 WNT6 WNT7B WNT9B XIRP1 XRCC2 YPEL1 ZBED6 ZBTB26 ZBTB42 ZCCHC24 ZDHHC11B ZDHHC19 ZEB2 ZHX1-C8orf76 ZIC1 ZIC4 ZIM2 ZNF114 ZNF117 ZNF300 ZNF367 ZNF442 ZNF536 ZNF572 ZNF652 ZNF730 ZNF774 ZNF80 ZNF804A ZNF816-ZNF321P ZNF843

Column: mmc7.xlsx-C-Table_S7_Comparison_of_brain_proteome_and_brain_transcriptome
Caption: Supplementary data 7
Genes (13): ADCY8 ADRB2 CASP1 GPR88 HTR2C IL1B LRRN4 LRRTM1 NPY2R PAK6 RELN RGS14 SLC2A4

Column: mmc4.xlsx-F-Table_S4_Cluster_BA_signature_proteins
Caption: Supplementary data 4
Genes (21): CALB1 CAMK2A CFL1 CRMP1 DBI GAD2 GMFB HMGB1 LGALS1 MAP2 MAPT MARCKS NCAM1 NDUFS4 NPTN NRN1 PARK7 SNCA SOD2 UCHL1 VDAC3
